Source: Rummagene, which extracts columns of genes from supplementary tables. Genes are given as human symbols even where the study used another organism, and not in the table's order.

Genes (7): CD4, HMGCR, LIPE, MT-CO1, NOS2, UCP1, UCP3
Column: 41598_2023_Article_30006.nxml--Genes
Caption: to β-actin levels. All primer sequences utilized in this study are found in Table **1**  Mouse primer Sequences for QPCRSCD-1SREBP1cHMGCRIL-1βCD4NOS2UCP1UCP3CPT1βPGC-1αCOX1HSLmtDNA

Paper: PMC9935863
